Paper: PMC2684443
Source: Rummagene, which extracts columns of genes from supplementary tables. Genes are given as human symbols even where the study used another organism, and not in the table's order.

Column: jmgm-02-101.nxml--Gene
Caption: Multiplex Ready Reaction mix, 1.0 μl of the minisequencing primer mix 1 or 2 (**Table 2**)  Minisequencing primers for the multiplex detection of 7 SNPs previously associated with resistance to malariaHBBFYG6PDTNFSF5TNFNOS2FCGRIIA
Genes (5): CD40LG, G6PD, HBB, NOS2, TNF
